Paper: PMC7479515 (part 2 of 2)
Gene lists read by software from the paper's tables and supplementary files (Rummagene). Names were converted to human gene symbols, whatever the organism studied; row order is not kept.

Column: mmc3.xlsx-PF-EPN-Unnamed_3
Caption: programs by NMF and merged them into nine metaprograms (Figures 2A, S1A, and S1B; **Tables S2**)  Table S2. Metaprogram Genes and Assignments, Related to Figures 2 and 4
Genes (29): ASF1B, CDK1, CENPU, CKS1B, DNAJC9, DTL, FANCI, FEN1, GINS2, GMNN, H2AZ1, HMGB2, MCM2, MCM3, MCM4, MCM5, MCM7, NUSAP1, PCLAF, PCNA, PKMYT1, RNASEH2A, RRM1, RRM2, TK1, TYMS, UBE2T, UHRF1, ZWINT

Column: mmc3.xlsx-PF-EPN-Unnamed_4
Caption: programs by NMF and merged them into nine metaprograms (Figures 2A, S1A, and S1B; **Tables S2**)  Table S2. Metaprogram Genes and Assignments, Related to Figures 2 and 4
Genes (30): BIRC5, BUB1, CCNA2, CCNB1, CCNB2, CDC20, CDKN3, CENPF, CKAP2, CKS2, HMGB2, KIF20A, KIF2C, KNSTRN, KPNA2, MAD2L1, NEK2, NMU, NUF2, NUSAP1, PBK, PIMREG, PLK1, PRC1, PTTG1, TACC3, TOP2A, TPX2, TROAP, UBE2C

Column: mmc3.xlsx-PF-EPN-Unnamed_5
Caption: programs by NMF and merged them into nine metaprograms (Figures 2A, S1A, and S1B; **Tables S2**)  Table S2. Metaprogram Genes and Assignments, Related to Figures 2 and 4
Genes (30): ANKRD66, ANXA1, CAPS, CAPSL, CCDC78, CD36, CFAP144, CFAP157, CFAP52, CFAP73, CIMAP1B, DNAAF1, DRC2, DRC3, DRC9, DYNLRB2, HOATZ, LRRC46, MORN5, PIERCE1, ROPN1L, RSPH1, SAXO4, SLC47A2, SPA17, SPAG8, SPMIP6, TEKT1, TTC29, ZMYND10

Column: mmc3.xlsx-PF-EPN-Unnamed_6
Caption: programs by NMF and merged them into nine metaprograms (Figures 2A, S1A, and S1B; **Tables S2**)  Table S2. Metaprogram Genes and Assignments, Related to Figures 2 and 4
Genes (30): ALDOC, APLNR, AQP1, AQP4, ASAH1, ATP1A2, BCAN, CLU, CNTN1, CPE, CRYAB, CSRP1, CST3, CTSH, FEZ1, GFAP, GPRC5B, GRAMD2B, HEPN1, IGSF1, PLSCR4, PON2, PRODH, PTGDS, S100A16, S100B, SEMA3B, SPARCL1, TSPAN7, TTYH1

Column: mmc3.xlsx-PF-EPN-Unnamed_7
Caption: programs by NMF and merged them into nine metaprograms (Figures 2A, S1A, and S1B; **Tables S2**)  Table S2. Metaprogram Genes and Assignments, Related to Figures 2 and 4
Genes (30): ACTA2, ADM, BNIP3, CA9, CIART, DDIT3, DHRS3, ENO2, FAM162A, FTL, HAX1, HK2, IFITM3, LDHA, MIF, P4HA1, PCP4, PDK1, PFKP, PGAM1, PGK1, PIM1, PLOD2, PTGDS, S100A10, SLC2A1, SLC2A3, TMSB4X, TPI1, VKORC1

Column: mmc3.xlsx-PF-EPN-Unnamed_8
Caption: programs by NMF and merged them into nine metaprograms (Figures 2A, S1A, and S1B; **Tables S2**)  Table S2. Metaprogram Genes and Assignments, Related to Figures 2 and 4
Genes (30): ACKR3, B2M, C4A, C4B, C4B_2, CA3, CAPS, CD44, CD74, CFI, CP, FBLN5, GFAP, HLA-A, HLA-B, HLA-C, HLA-DRA, IFI27, IFI6, IFITM1, IFITM2, IFITM3, ISG15, LGALS3, LGALS3BP, MX1, S100A11, SERPINA3, STAT1, TNFRSF11B

Column: mmc3.xlsx-ST-EPN-Table_S2_Related_to_Figures_2_4_Metaprogram_genes
Caption: programs by NMF and merged them into nine metaprograms (Figures 2A, S1A, and S1B; **Tables S2**)  Table S2. Metaprogram Genes and Assignments, Related to Figures 2 and 4
Genes (29): A2M, ABLIM1, ANXA1, AQP4, ARL4D, BST2, CRISPLD1, CRYAB, CXCL12, FABP7, FBLN5, FN1, FNDC1, GATM, GFAP, GJA1, HOPX, IFI6, IFITM1, IFITM3, LIMCH1, P3H2, PI16, RAMP3, RTN1, S100B, SPARCL1, SULF1, WLS

Column: mmc3.xlsx-ST-EPN-Unnamed_1
Caption: programs by NMF and merged them into nine metaprograms (Figures 2A, S1A, and S1B; **Tables S2**)  Table S2. Metaprogram Genes and Assignments, Related to Figures 2 and 4
Genes (28): AGT, ALDH1A1, ANKRD66, ANKUB1, ANXA1, CAPS, CAPSL, CFAP144, CFAP157, CFAP52, CSRP2, DMKN, DNAAF1, DRC3, DRC9, DYNLRB2, ENPP5, HEPN1, HOATZ, HSPB8, IL13RA2, MORN5, NNAT, RSPH1, S100A10, SLC47A2, SPAG6, SPAG8

Column: mmc3.xlsx-ST-EPN-Unnamed_2
Caption: programs by NMF and merged them into nine metaprograms (Figures 2A, S1A, and S1B; **Tables S2**)  Table S2. Metaprogram Genes and Assignments, Related to Figures 2 and 4
Genes (30): ALDH1A1, ANXA1, ATP1B1, C1R, CCL2, CFI, COL9A1, CRYAB, CTSH, DHRS3, FMO1, GDPD2, GFAP, ID1, ID3, IFITM2, IFITM3, IGFBP7, LGI1, MEIS1, NNMT, PAX3, PLAAT3, PPP1R1B, S100A11, S100B, SFRP2, TIMP1, TNFRSF11B, TPBG

Column: mmc3.xlsx-ST-EPN-Unnamed_3
Caption: programs by NMF and merged them into nine metaprograms (Figures 2A, S1A, and S1B; **Tables S2**)  Table S2. Metaprogram Genes and Assignments, Related to Figures 2 and 4
Genes (29): CALB2, CHD5, DCX, ELAVL4, GNG3, IGFBPL1, JPT1, KLHDC8A, LMF1, MLLT11, NEUROD1, NHLH1, NREP, PCP4L1, RND3, ROBO2, RTN1, SCG3, SEPTIN3, SEZ6L, ST18, STMN2, STMN4, TAGLN3, TCEAL7, TNFRSF25, TUBB2B, TUBB3, UBE2E3

Column: mmc3.xlsx-ST-EPN-Unnamed_4
Caption: programs by NMF and merged them into nine metaprograms (Figures 2A, S1A, and S1B; **Tables S2**)  Table S2. Metaprogram Genes and Assignments, Related to Figures 2 and 4
Genes (30): APOE, CA2, CFAP45, FAM216B, FBP2, FRZB, GPX3, HEPN1, HERC6, HLA-E, IFI27, IFI30, IFI44L, IFI6, IFIT1, IFIT3, IFITM1, IFITM3, IRF9, ISG15, MGST1, MT1X, MT2A, MT3, PGF, SPMIP6, STAT1, TEKT1, TPPP3, TSPAN7

Column: mmc3.xlsx-ST-EPN-Unnamed_5
Caption: programs by NMF and merged them into nine metaprograms (Figures 2A, S1A, and S1B; **Tables S2**)  Table S2. Metaprogram Genes and Assignments, Related to Figures 2 and 4
Genes (28): AGT, ALDOC, AQP4, BCAN, DDAH1, DIO2, FABP5, FAM171B, FBP2, HEPN1, IGF2, LMO3, MSTN, MT3, PCP4L1, PMP2, PRSS35, PTN, PTPRZ1, RAP1GAP, RIDA, SLC1A2, SLC1A3, TNC, TRIL, TRIM9, TSPAN7, TTYH1

Column: mmc3.xlsx-ST-EPN-Unnamed_6
Caption: programs by NMF and merged them into nine metaprograms (Figures 2A, S1A, and S1B; **Tables S2**)  Table S2. Metaprogram Genes and Assignments, Related to Figures 2 and 4
Genes (27): ADM, ATF3, BNIP3, CA9, CRABP2, DDIT3, DDIT4, DDX39A, ENO2, FAM162A, FTL, HILPDA, HK2, IFI30, LDHA, MTHFD2, P4HA1, P4HA2, PFKFB4, PGAM1, PGK1, PLIN2, SCD, SESN2, SLC2A1, TRIB3, XPOT

Column: mmc3.xlsx-ST-EPN-Unnamed_7
Caption: programs by NMF and merged them into nine metaprograms (Figures 2A, S1A, and S1B; **Tables S2**)  Table S2. Metaprogram Genes and Assignments, Related to Figures 2 and 4
Genes (30): ACP4, ALDH3B1, ATF3, BAD, CD72, CLGN, COL21A1, DCN, DLK1, ECEL1, GNG3, GPSM1, GPT, GPX3, GRHL3, IFI30, KRT75, MAMDC4, METRNL, MXRA8, NUDT22, OGN, PCP4, PTP4A3, SCG5, SERPING1, SRPK3, TM7SF2, TRPT1, ZFP36

Column: mmc3.xlsx-ST-EPN-Unnamed_8
Caption: programs by NMF and merged them into nine metaprograms (Figures 2A, S1A, and S1B; **Tables S2**)  Table S2. Metaprogram Genes and Assignments, Related to Figures 2 and 4
Genes (30): CCNE2, CDC45, CDK1, CENPM, CENPU, DNAJC9, DSN1, DTL, EXO1, FANCI, FEN1, GINS2, GMNN, LIG1, MCM2, MCM3, MCM4, MCM5, MCM6, MCM7, PCLAF, PCNA, RNASEH2A, RRM1, RRM2, TMSB15A, TYMS, UBE2T, UHRF1, ZWINT

Column: mmc3.xlsx-ST-EPN-Unnamed_9
Caption: programs by NMF and merged them into nine metaprograms (Figures 2A, S1A, and S1B; **Tables S2**)  Table S2. Metaprogram Genes and Assignments, Related to Figures 2 and 4
Genes (30): BIRC5, CCNB1, CCNB2, CDC20, CDCA3, CDK1, CDKN3, CENPF, CKAP2, CKS2, HMGB2, KIF22, KIF23, KPNA2, MAD2L1, MXD3, NUF2, NUSAP1, PBK, PIMREG, PLK1, PRC1, PTTG1, RACGAP1, TACC3, TOP2A, TPX2, UBE2C, UBE2T, ZWINT

Column: mmc3.xlsx-SP-MPE-Table_S2_Related_to_Figures_2_4_Metaprogram_genes
Caption: programs by NMF and merged them into nine metaprograms (Figures 2A, S1A, and S1B; **Tables S2**)  Table S2. Metaprogram Genes and Assignments, Related to Figures 2 and 4
Genes (29): ATF3, BHLHE40, BTG2, C1S, CCL2, CDKN1A, CHI3L1, CXCL1, DKK1, DUSP1, EGR1, FOS, FOSB, GADD45B, GPX3, IER2, JUN, JUNB, KLF10, MAFF, NFKBIA, NFKBIZ, NNMT, PPP1R15A, PTGDS, RAMP1, SOCS3, TTR, ZFP36

Column: mmc3.xlsx-SP-MPE-Unnamed_1
Caption: programs by NMF and merged them into nine metaprograms (Figures 2A, S1A, and S1B; **Tables S2**)  Table S2. Metaprogram Genes and Assignments, Related to Figures 2 and 4
Genes (30): ALDH1A1, ALG3, CLDN3, DHCR7, EBP, FKBP11, FUCA1, GPX7, H3-3A, HYAL1, HYAL2, IGF2, MDK, PDGFRA, PRADC1, PTGDS, SDF2L1, SEC11C, SELENOM, SSR2, SUSD4, TM7SF2, TMED1, TMEM35B, TNFRSF12A, TPD52L1, TUBB6, WNT2B, YIPF2, ZDHHC12

Column: mmc3.xlsx-SP-MPE-Unnamed_2
Caption: programs by NMF and merged them into nine metaprograms (Figures 2A, S1A, and S1B; **Tables S2**)  Table S2. Metaprogram Genes and Assignments, Related to Figures 2 and 4
Genes (30): AGR3, ANKRD66, ARL4D, CAPS, CDS1, CFAP126, CFAP45, CFAP52, CFC1B, CIMAP1B, CLEC3A, DYNLT4, FBLN5, GDPD2, HOATZ, HSPA2, IGF2, NPY, POSTN, RIBC1, RSPH1, SAXO4, SLC47A2, SPAG8, SRPX2, STOML3, TEKT1, WDR38, WDR54, ZMYND10

Column: mmc3.xlsx-SP-MPE-Unnamed_3
Caption: programs by NMF and merged them into nine metaprograms (Figures 2A, S1A, and S1B; **Tables S2**)  Table S2. Metaprogram Genes and Assignments, Related to Figures 2 and 4
Genes (30): B2M, C1orf87, CA3, CCN2, CD14, CD36, CD74, CFAP144, CLXN, CYTL1, GADD45G, GBP1, HLA-B, HLA-DMA, HLA-DPA1, HLA-DRA, HLA-DRB1, HLA-DRB5, HLA-E, HLA-F, IFITM1, MT1E, MT1X, MT2A, PLAAT4, PSMB9, RPS4Y1, SNCA, STAT1, TMOD1

Column: mmc8.xlsx-PF-NSC-like-Unnamed_4
Caption: ± SEM of triplicate values. See also Figures S2 and S3; Tables S6 and **S7**  Table S7. DGIdb Hits and GO Enrichment, Related to Figures 3 and 5
Genes (11): BOC, CCN1, CCN2, COL9A2, ELN, FOS, JUN, LGR5, MCL1, MFAP2, NR4A3

Column: mmc8.xlsx-PF-NSC-like-Unnamed_8
Caption: ± SEM of triplicate values. See also Figures S2 and S3; Tables S6 and **S7**  Table S7. DGIdb Hits and GO Enrichment, Related to Figures 3 and 5
Genes (8): CCN1, CCNL1, EGR1, GADD45B, LRRTM4, PPP1R1B, SERTAD1, SOCS3

Column: mmc8.xlsx-PF-NSC-like-Unnamed_15
Caption: ± SEM of triplicate values. See also Figures S2 and S3; Tables S6 and **S7**  Table S7. DGIdb Hits and GO Enrichment, Related to Figures 3 and 5
Genes (7): DDIT3, EGR2, FOS, FOSB, JUN, JUNB, NR4A3

Column: mmc8.xlsx-PF-NSC-like-Unnamed_16
Caption: ± SEM of triplicate values. See also Figures S2 and S3; Tables S6 and **S7**  Table S7. DGIdb Hits and GO Enrichment, Related to Figures 3 and 5
Genes (5): DDIT3, FOS, JUN, JUNB, NR4A3

Column: mmc8.xlsx-PF-NSC-like-Unnamed_18
Caption: ± SEM of triplicate values. See also Figures S2 and S3; Tables S6 and **S7**  Table S7. DGIdb Hits and GO Enrichment, Related to Figures 3 and 5
Genes (14): BTG2, CCN2, CCNL1, DDIT3, GADD45B, ID2, IRF1, JUN, JUNB, MECOM, NR4A3, PPP1R15A, RHOB, SERTAD1

Column: mmc8.xlsx-PF-Neuronal-Precursor-like-Unnamed_1
Caption: ± SEM of triplicate values. See also Figures S2 and S3; Tables S6 and **S7**  Table S7. DGIdb Hits and GO Enrichment, Related to Figures 3 and 5
Genes (6): ACVR2A, CD24, L1CAM, NRCAM, NRXN1, ROBO1

Column: mmc8.xlsx-PF-Neuronal-Precursor-like-Unnamed_2
Caption: ± SEM of triplicate values. See also Figures S2 and S3; Tables S6 and **S7**  Table S7. DGIdb Hits and GO Enrichment, Related to Figures 3 and 5
Genes (6): DNMT3A, IDH1, PIK3R3, PTPRD, PTPRS, TUBB3

Column: mmc8.xlsx-PF-Neuronal-Precursor-like-Unnamed_5
Caption: ± SEM of triplicate values. See also Figures S2 and S3; Tables S6 and **S7**  Table S7. DGIdb Hits and GO Enrichment, Related to Figures 3 and 5
Genes (36): ABCC5, ACVR2A, ACVR2B, ATP1A3, BRD3, CD200, CELSR3, CXADR, DNMT3A, ENC1, GPC2, HDAC2, IGFBPL1, KLHL23, KLHL7, L1CAM, MAP4K4, MAPK6, MEST, NRXN1, PIK3R3, PTPRD, PTPRS, PXDN, SCG3, SCN3A, SLC4A7, SLIT1, TMSB4X, TRIB2, TUBA1A, TUBB, TUBB2A, TUBB2B, TUBB3, YWHAG

Column: mmc8.xlsx-PF-Neuronal-Precursor-like-Unnamed_8
Caption: ± SEM of triplicate values. See also Figures S2 and S3; Tables S6 and **S7**  Table S7. DGIdb Hits and GO Enrichment, Related to Figures 3 and 5
Genes (7): AKAP6, ATP1A3, NEDD4L, NRXN1, SCN3A, TSPAN13, YWHAH

Column: mmc8.xlsx-PF-Neuronal-Precursor-like-Unnamed_9
Caption: ± SEM of triplicate values. See also Figures S2 and S3; Tables S6 and **S7**  Table S7. DGIdb Hits and GO Enrichment, Related to Figures 3 and 5
Genes (18): ACVR2A, ACVR2B, BRD3, CCDC88A, CCNC, CD24, CORO1C, GNG3, IP6K2, KIDINS220, MAP4K4, MAPK6, PGM2L1, PIK3R3, PKIA, ROBO1, TRIB2, YWHAG

Column: mmc8.xlsx-PF-Neuronal-Precursor-like-Unnamed_14
Caption: ± SEM of triplicate values. See also Figures S2 and S3; Tables S6 and **S7**  Table S7. DGIdb Hits and GO Enrichment, Related to Figures 3 and 5
Genes (13): ACVR2A, ACVR2B, BRD3, CCNC, CD24, GNG3, KIDINS220, MAP4K4, MAPK6, PKIA, ROBO1, TRIB2, YWHAG

Column: mmc8.xlsx-PF-Neuronal-Precursor-like-Unnamed_15
Caption: ± SEM of triplicate values. See also Figures S2 and S3; Tables S6 and **S7**  Table S7. DGIdb Hits and GO Enrichment, Related to Figures 3 and 5
Genes (5): BEX1, HDAC2, HMGA1, RBFOX2, TRIB2

Column: mmc8.xlsx-PF-Neuronal-Precursor-like-Unnamed_16
Caption: ± SEM of triplicate values. See also Figures S2 and S3; Tables S6 and **S7**  Table S7. DGIdb Hits and GO Enrichment, Related to Figures 3 and 5
Genes (5): BEX1, DACH1, HMGA1, MEIS1, SOX4

Column: mmc8.xlsx-PF-Neuronal-Precursor-like-Unnamed_17
Caption: ± SEM of triplicate values. See also Figures S2 and S3; Tables S6 and **S7**  Table S7. DGIdb Hits and GO Enrichment, Related to Figures 3 and 5
Genes (11): ABCC5, AKAP6, ATP1A3, CRABP1, NEDD4L, NRXN1, SCN3A, SLC4A7, TMSB4X, TSPAN13, YWHAH

Column: mmc8.xlsx-PF-Neuronal-Precursor-like-Unnamed_18
Caption: ± SEM of triplicate values. See also Figures S2 and S3; Tables S6 and **S7**  Table S7. DGIdb Hits and GO Enrichment, Related to Figures 3 and 5
Genes (13): CCNC, CCNI, DACH1, DYNC1I2, MAP4K4, PCBP4, PKIA, SKIL, SOX11, SOX4, TUBA1A, TUBB, YWHAG

Column: mmc8.xlsx-ST-Radial-Glia-like-Table_S7_Related_to_Figures_3_5_DGIdb_hits_and_GO_enrichment
Caption: ± SEM of triplicate values. See also Figures S2 and S3; Tables S6 and **S7**  Table S7. DGIdb Hits and GO Enrichment, Related to Figures 3 and 5
Genes (6): ASTN1, FGFR3, NRXN1, PSD2, PTN, SLC1A2

Column: mmc8.xlsx-ST-Radial-Glia-like-Unnamed_3
Caption: ± SEM of triplicate values. See also Figures S2 and S3; Tables S6 and **S7**  Table S7. DGIdb Hits and GO Enrichment, Related to Figures 3 and 5
Genes (6): HDAC4, HMGCS1, MT3, PTN, SLC1A2, TP73

Column: mmc8.xlsx-ST-Radial-Glia-like-Unnamed_4
Caption: ± SEM of triplicate values. See also Figures S2 and S3; Tables S6 and **S7**  Table S7. DGIdb Hits and GO Enrichment, Related to Figures 3 and 5
Genes (30): AGT, BCAN, CACNB1, CRB1, DIO2, FBP2, FGFR3, FLRT2, HDAC4, HMGCS1, IGF2, KCNJ10, LNPEP, MAP2K3, MAPKAPK3, MT3, MYO3A, NOTUM, NRXN1, P2RX5, PTN, PTPRZ1, SCG3, SLC1A2, SLIT1, TNC, TP73, TRIM9, TSPAN7, WNT7B

Column: mmc8.xlsx-ST-Radial-Glia-like-Unnamed_8
Caption: ± SEM of triplicate values. See also Figures S2 and S3; Tables S6 and **S7**  Table S7. DGIdb Hits and GO Enrichment, Related to Figures 3 and 5
Genes (6): CACNB1, KCNJ10, NCALD, NRXN1, P2RX5, TTYH1

Column: mmc8.xlsx-ST-Radial-Glia-like-Unnamed_9
Caption: ± SEM of triplicate values. See also Figures S2 and S3; Tables S6 and **S7**  Table S7. DGIdb Hits and GO Enrichment, Related to Figures 3 and 5
Genes (13): AGT, FGFR3, FLRT2, IGF2, MAP2K3, MAPK8IP1, MAPKAPK3, MT3, MYO3A, PEA15, PKIA, TP73, WNT7B

Column: mmc8.xlsx-ST-Radial-Glia-like-Unnamed_14
Caption: ± SEM of triplicate values. See also Figures S2 and S3; Tables S6 and **S7**  Table S7. DGIdb Hits and GO Enrichment, Related to Figures 3 and 5
Genes (9): IGF2, MAP2K3, MAPK8IP1, MAPKAPK3, MYO3A, PEA15, PKIA, TP73, WNT7B

Column: mmc8.xlsx-ST-Radial-Glia-like-Unnamed_15
Caption: ± SEM of triplicate values. See also Figures S2 and S3; Tables S6 and **S7**  Table S7. DGIdb Hits and GO Enrichment, Related to Figures 3 and 5
Genes (5): ASCL1, HDAC4, HES6, TBX5, TP73

Column: mmc8.xlsx-ST-Radial-Glia-like-Unnamed_17
Caption: ± SEM of triplicate values. See also Figures S2 and S3; Tables S6 and **S7**  Table S7. DGIdb Hits and GO Enrichment, Related to Figures 3 and 5
Genes (10): CACNB1, FABP5, KCNJ10, MLC1, NCALD, NRXN1, P2RX5, PMP2, SLC1A2, TTYH1

Column: mmc8.xlsx-ST-Radial-Glia-like-Unnamed_18
Caption: ± SEM of triplicate values. See also Figures S2 and S3; Tables S6 and **S7**  Table S7. DGIdb Hits and GO Enrichment, Related to Figures 3 and 5
Genes (9): ASCL1, BOP1, HEPACAM, IGF2, MAP2K3, PEA15, PID1, PKIA, TP73

Column: mmc8.xlsx-ST-Radial-Glia-like-Unnamed_19
Caption: ± SEM of triplicate values. See also Figures S2 and S3; Tables S6 and **S7**  Table S7. DGIdb Hits and GO Enrichment, Related to Figures 3 and 5
Genes (6): AGT, FGFR3, FLRT2, MAP2K3, MAPK8IP1, PKIA

Column: mmc8.xlsx-ST-Neuronal-Precursor-like-Table_S7_Related_to_Figures_3_5_DGIdb_hits_and_GO_enrichment
Caption: ± SEM of triplicate values. See also Figures S2 and S3; Tables S6 and **S7**  Table S7. DGIdb Hits and GO Enrichment, Related to Figures 3 and 5
Genes (8): ANK3, CNTN2, EFNA5, NCAM1, NRXN1, PTN, ROBO1, ROBO2

Column: mmc8.xlsx-ST-Neuronal-Precursor-like-Unnamed_3
Caption: ± SEM of triplicate values. See also Figures S2 and S3; Tables S6 and **S7**  Table S7. DGIdb Hits and GO Enrichment, Related to Figures 3 and 5
Genes (27): CCND2, CELSR3, CNTN2, COPA, CRB1, EFNA5, ENC1, GPR161, HDAC2, IGFBPL1, IVNS1ABP, KALRN, KCNH7, LRP8, MAPT, NCAM1, NRXN1, PCSK2, PTN, PTPRD, PTPRS, SCG3, TRIM36, TUBA1A, TUBB2B, TUBB3, VASH1

Column: mmc8.xlsx-ST-Neuronal-Precursor-like-Unnamed_8
Caption: ± SEM of triplicate values. See also Figures S2 and S3; Tables S6 and **S7**  Table S7. DGIdb Hits and GO Enrichment, Related to Figures 3 and 5
Genes (11): CCND2, EFNA5, GLYCTK, GNG3, INKA2, KALRN, LRP8, MAPT, PKIA, PROX1, ROBO1

Column: mmc8.xlsx-ST-Neuronal-Precursor-like-Unnamed_11
Caption: ± SEM of triplicate values. See also Figures S2 and S3; Tables S6 and **S7**  Table S7. DGIdb Hits and GO Enrichment, Related to Figures 3 and 5
Genes (7): CCND2, GNG3, INKA2, KALRN, PKIA, PROX1, ROBO1

Column: mmc8.xlsx-ST-Neuronal-Precursor-like-Unnamed_13
Caption: ± SEM of triplicate values. See also Figures S2 and S3; Tables S6 and **S7**  Table S7. DGIdb Hits and GO Enrichment, Related to Figures 3 and 5
Genes (5): DACH1, HES6, IVNS1ABP, SOX4, TCF4

Column: mmc8.xlsx-ST-Neuronal-Precursor-like-Unnamed_14
Caption: ± SEM of triplicate values. See also Figures S2 and S3; Tables S6 and **S7**  Table S7. DGIdb Hits and GO Enrichment, Related to Figures 3 and 5
Genes (5): ANK3, KCNH7, NRXN1, SLC38A1, SLC39A10

Column: mmc8.xlsx-ST-Neuronal-Precursor-like-Unnamed_15
Caption: ± SEM of triplicate values. See also Figures S2 and S3; Tables S6 and **S7**  Table S7. DGIdb Hits and GO Enrichment, Related to Figures 3 and 5
Genes (9): CCND2, DACH1, PKIA, PROX1, SOX11, SOX4, TRIM36, TUBA1A, VASH1

Column: mmc8.xlsx-ST-RELA-variable-Unnamed_1
Caption: ± SEM of triplicate values. See also Figures S2 and S3; Tables S6 and **S7**  Table S7. DGIdb Hits and GO Enrichment, Related to Figures 3 and 5
Genes (15): ABCB1, ACHE, ADAM15, ASIC1, BACE2, CASR, CD74, CYP2W1, EPHA2, HFE, L1CAM, MXRA8, TNFRSF18, VASN, VCAM1

Column: mmc8.xlsx-ST-RELA-variable-Unnamed_5
Caption: ± SEM of triplicate values. See also Figures S2 and S3; Tables S6 and **S7**  Table S7. DGIdb Hits and GO Enrichment, Related to Figures 3 and 5
Genes (6): ABCB1, BAD, COL18A1, COL1A1, EMX2, PDE4B

Column: mmc8.xlsx-ST-RELA-variable-Unnamed_6
Caption: ± SEM of triplicate values. See also Figures S2 and S3; Tables S6 and **S7**  Table S7. DGIdb Hits and GO Enrichment, Related to Figures 3 and 5
Genes (71): ABCB1, ACHE, ACP3, ADAM15, AHR, ALDH3B1, ASIC1, BACE2, BAD, CASR, CD248, CD72, CD74, CHST3, COL18A1, COL1A1, COL1A2, COL21A1, COL5A1, COL6A1, COL6A2, COL6A3, CYP11A1, CYP2W1, CYP4F12, DCN, DLK1, ECEL1, EDN2, EFNA1, EGFL7, EPHA2, EPOR, FKBP2, GPX3, GRK5, GSTP1, HSPA1A, L1CAM, LRRC17, LTBP1, LUM, MAP4K2, MFAP2, MOXD1, MUC4, NFATC4, NR4A1, OGN, PDE4B, PLSCR3, POLR2C, PTP4A3, RPS6KB2, SCG5, SERPING1, SERPINH1, SGK1, SMPD2, SRPK3, SSTR2, TGFBI, TM4SF1, TNFAIP2, TNFAIP8, TNFRSF18, TUBA1C, UCHL1, VASN, VCAM1, WNT11

Column: mmc8.xlsx-ST-RELA-variable-Unnamed_10
Caption: ± SEM of triplicate values. See also Figures S2 and S3; Tables S6 and **S7**  Table S7. DGIdb Hits and GO Enrichment, Related to Figures 3 and 5
Genes (6): ABCB1, ANXA6, ASIC1, PDE4B, RRAD, SGK1

Column: mmc8.xlsx-ST-RELA-variable-Unnamed_11
Caption: ± SEM of triplicate values. See also Figures S2 and S3; Tables S6 and **S7**  Table S7. DGIdb Hits and GO Enrichment, Related to Figures 3 and 5
Genes (17): BAD, CD74, DCN, EFNA1, EPHA2, GRK5, GSTP1, LTBP1, MAP4K2, RPS6KB2, SGK1, SLA, SRPK3, TRPT1, UCHL1, WDR91, WNT11

Column: mmc8.xlsx-ST-RELA-variable-Unnamed_15
Caption: ± SEM of triplicate values. See also Figures S2 and S3; Tables S6 and **S7**  Table S7. DGIdb Hits and GO Enrichment, Related to Figures 3 and 5
Genes (13): ADAM15, BACE2, BAD, COL6A3, DAP, ECEL1, EFNA1, PRDX5, PSME1, SERPING1, SERPINH1, TNFAIP8, UCHL1

Column: mmc8.xlsx-ST-RELA-variable-Unnamed_17
Caption: ± SEM of triplicate values. See also Figures S2 and S3; Tables S6 and **S7**  Table S7. DGIdb Hits and GO Enrichment, Related to Figures 3 and 5
Genes (10): CD74, EFNA1, GRK5, GSTP1, LTBP1, MAP4K2, RPS6KB2, SGK1, SRPK3, UCHL1

Column: mmc8.xlsx-ST-RELA-variable-Unnamed_18
Caption: ± SEM of triplicate values. See also Figures S2 and S3; Tables S6 and **S7**  Table S7. DGIdb Hits and GO Enrichment, Related to Figures 3 and 5
Genes (8): AHR, FOXC1, GPX3, NFATC4, PITX1, TEAD3, TRIP6, TWIST1

Column: mmc8.xlsx-ST-RELA-variable-Unnamed_19
Caption: ± SEM of triplicate values. See also Figures S2 and S3; Tables S6 and **S7**  Table S7. DGIdb Hits and GO Enrichment, Related to Figures 3 and 5
Genes (5): AHR, ALX4, NFATC4, PITX1, TEAD3

Column: mmc8.xlsx-ST-RELA-variable-Unnamed_20
Caption: ± SEM of triplicate values. See also Figures S2 and S3; Tables S6 and **S7**  Table S7. DGIdb Hits and GO Enrichment, Related to Figures 3 and 5
Genes (10): ABCB1, ANXA6, ASIC1, PDE4B, PLSCR3, RRAD, SGK1, SLC27A6, TCIRG1, TWIST1

Column: mmc8.xlsx-ST-RELA-variable-Unnamed_21
Caption: ± SEM of triplicate values. See also Figures S2 and S3; Tables S6 and **S7**  Table S7. DGIdb Hits and GO Enrichment, Related to Figures 3 and 5
Genes (8): ANKRD53, BAD, FOXC1, GRK5, HSPA1A, MAP4K2, NR4A1, PSME1
